Paper: PMC13503411
Gene lists read by software from the paper's tables and supplementary files (Rummagene). Names were converted to human gene symbols, whatever the organism studied; row order is not kept.

Column: v1.xml-Table_1-Gene_symbol
Genes (5): GDF15 TBP RPL22 IL1B IL6
